Source: Rummagene, which extracts columns of genes from supplementary tables. Genes are given as human symbols even where the study used another organism, and not in the table's order.

Genes (14): ACOX1 ANXA7 DNMT3A EBF1 ESR2 GDF2 HDAC1 IFNB1 IFNG IRF3 SPI1 TCF7L2 TGFBR2 TGM2
Column: genes-17-00028.nxml-Table_1-Upstream_Regulator

Genes (7): CCDC197 FCGBP ITK SOX3 SPO11 WT1 ZNF528
Column: genes-17-00028.nxml-Table_5-Gene_Symbol

Paper: PMC12841334
